Paper: PMC10353199
Gene lists read by software from the paper's tables and supplementary files (Rummagene). Names were converted to human gene symbols, whatever the organism studied; row order is not kept.

Column: 12967_2023_Article_4342.pdf-6-ApoB
Genes (6): APC, DCX, HLA-C, MMP2, MSC, VCL
